Source: Rummagene, which extracts columns of genes from supplementary tables. Genes are given as human symbols even where the study used another organism, and not in the table's order.

Genes (17): PRKCZ, MDM2, DDIT3, CHMP2A, CFL1, IL1B, RNF138, ENG, TRIP10, MARK2, ERBB3, IFI6, BFAR, RAC1, MFGE8, HOXB7, GRN
Column: pone.0001457.s005.doc-0-Gene_symbol
Caption: cultured MCF7 cells with retroviral vectors encoding 55 genes selected from the BC1000 library (**Table S5**)  List of tested genes.(0.04 MB DOC)  Click here for additional data file

Genes (17): DIRAS3, SPHK1, BMP4, ARG2, CXCL6, CCNB2, TPD52L2, DDX41, GRP, FADD, IGFBP5, EGFR, ARHGDIA, BIRC5, SPARC, LIMK2, AURKA
Column: pone.0001457.s005.doc-0-Gene_symbol_1
Caption: cultured MCF7 cells with retroviral vectors encoding 55 genes selected from the BC1000 library (**Table S5**)  List of tested genes.(0.04 MB DOC)  Click here for additional data file

Genes (16): CCN1, CSK, CD83, STC2, TWF1, TPD52, BCS1L, PLPP3, IL6, PTN, CD82, LPAR2, PRDX1, G3BP1, FGF7, WNT1
Column: pone.0001457.s005.doc-0-Gene_symbol_2
Caption: cultured MCF7 cells with retroviral vectors encoding 55 genes selected from the BC1000 library (**Table S5**)  List of tested genes.(0.04 MB DOC)  Click here for additional data file

Paper: PMC2195451
